Paper: PMC12005766 (part 2 of 2)
Gene lists read by software from the paper's tables and supplementary files (Rummagene). Names were converted to human gene symbols, whatever the organism studied; row order is not kept.

Column: ADVS-12-2413120-s005.xlsx-E2_conjugases-Table_S5_related_to_Figure_6B_List_of_DEGs_encoding_E2_conjugases_between_SCC15_and_SCC25_cells_after_the_addition_of_squmocin_for_24_h; ADVS-12-2413120-s005.xlsx-E2_conjugases-Unnamed_4
Genes (35): AKTIP BIRC6 UBE2A UBE2B UBE2C UBE2D1 UBE2D2 UBE2D3 UBE2D4 UBE2E1 UBE2E2 UBE2E3 UBE2F UBE2G1 UBE2G2 UBE2H UBE2I UBE2J1 UBE2J2 UBE2K UBE2L3 UBE2L6 UBE2M UBE2N UBE2NL UBE2O UBE2Q1 UBE2Q2 UBE2R2 UBE2S UBE2T UBE2V1 UBE2V2 UBE2W UBE2Z

Column: ADVS-12-2413120-s005.xlsx-E2_conjugases-Unnamed_6; ADVS-12-2413120-s005.xlsx-E2_conjugases-Unnamed_10
Genes (34): AKTIP BIRC6 UBE2A UBE2B UBE2C UBE2D1 UBE2D2 UBE2D3 UBE2D4 UBE2E1 UBE2E2 UBE2E3 UBE2F UBE2G1 UBE2G2 UBE2H UBE2I UBE2J1 UBE2J2 UBE2K UBE2L3 UBE2L6 UBE2M UBE2N UBE2O UBE2Q1 UBE2Q2 UBE2R2 UBE2S UBE2T UBE2V1 UBE2V2 UBE2W UBE2Z

Column: ADVS-12-2413120-s003.xlsx-VENN1-Table_S6_related_to_Figure_S6D_List_of_overlapping_DEGs_with_the_E3_or_DUB_gene_set_from_the_iUUCD_2_0_database
Genes (593): ABTB1 ABTB2 ABTB3 AMFR ANAPC11 ANKFY1 ANKIB1 AREL1 ARIH1 ARIH2 ARK2C ARMC5 ASB10 ASB11 ASB13 ASB14 ASB15 ASB16 ASB17 ASB18 ASB2 ASB3 ASB4 ASB5 ASB6 ASB7 ASB8 ASB9 ATRX BACH1 BACH2 BARD1 BCL6 BCL6B BFAR BIRC2 BIRC3 BIRC7 BMI1 BRAP BRCA1 BTBD1 BTBD10 BTBD2 BTBD3 BTBD6 BTBD7 BTBD8 BTBD9 BTRC CBL CBLB CBLC CBLL1 CBLL2 CCIN CCNB1IP1 CCNF CGRRF1 CHFR CISH CNOT4 COP1 CPSF1 DCST1 DDB1 DPF1 DTX1 DTX2 DTX3 DTX3L DTX4 DZIP3 ELOA ENC1 FANCL FBH1 FBXL12 FBXL13 FBXL14 FBXL15 FBXL16 FBXL18 FBXL2 FBXL20 FBXL3 FBXL4 FBXL5 FBXL6 FBXL7 FBXL8 FBXO10 FBXO11 FBXO15 FBXO16 FBXO17 FBXO2 FBXO21 FBXO22 FBXO24 FBXO25 FBXO27 FBXO28 FBXO3 FBXO30 FBXO31 FBXO32 FBXO33 FBXO34 FBXO36 FBXO38 FBXO4 FBXO40 FBXO41 FBXO42 FBXO44 FBXO45 FBXO46 FBXO5 FBXO6 FBXO7 FBXO8 FBXO9 FBXW11 FBXW2 FBXW4 FBXW5 FBXW7 FBXW8 G2E3 GAN GMCL1 GTF2H2 GZF1 HACE1 HECTD1 HECTD2 HECTD3 HECW1 HECW2 HERC1 HERC2 HERC3 HERC4 HERC5 HERC6 HIC1 HIC2 HLTF HUWE1 IBTK IRF2BPL ITCH IVNS1ABP KBTBD11 KBTBD12 KBTBD2 KBTBD3 KBTBD4 KBTBD6 KBTBD7 KBTBD8 KCNA1 KCNA10 KCNA2 KCNA3 KCNA4 KCNA5 KCNA6 KCNA7 KCNB1 KCNB2 KCNC1 KCNC2 KCNC3 KCNC4 KCND1 KCND2 KCND3 KCNG1 KCNG3 KCNRG KCNS1 KCNS2 KCNS3 KCNV1 KCTD1 KCTD10 KCTD12 KCTD13 KCTD14 KCTD15 KCTD16 KCTD17 KCTD2 KCTD20 KCTD21 KCTD3 KCTD4 KCTD5 KCTD6 KCTD7 KCTD8 KCTD9 KDM2A KDM2B KEAP1 KLHL1 KLHL10 KLHL11 KLHL12 KLHL13 KLHL14 KLHL15 KLHL17 KLHL18 KLHL20 KLHL21 KLHL22 KLHL23 KLHL24 KLHL25 KLHL26 KLHL27 KLHL28 KLHL29 KLHL3 KLHL30 KLHL31 KLHL32 KLHL34 KLHL36 KLHL38 KLHL4 KLHL40 KLHL41 KLHL42 KLHL5 KLHL6 KLHL7 KLHL8 KLHL9 LGALS3BP LNX1 LNX2 LONRF1 LONRF2 LONRF3 LRSAM1 LTN1 LZTR1 MAP3K1 MARCHF1 MARCHF10 MARCHF2 MARCHF3 MARCHF4 MARCHF5 MARCHF6 MARCHF7 MARCHF8 MARCHF9 MDM2 MDM4 MEX3A MEX3B MEX3C MEX3D MGRN1 MIB1 MIB2 MID1 MID2 MKRN1 MKRN2 MKRN3 MNAT1 MSL2 MUL1 MYCBP2 MYLIP MYNN NACC1 NACC2 NEDD4 NEDD4L NEURL1 NEURL2 NEURL3 NFX1 NFXL1 NHLRC1 NOSIP NSD2 NSMCE1 OBI1 OSTM1 PATZ1 PCGF1 PCGF2 PCGF3 PCGF5 PCGF6 PDZRN3 PDZRN4 PEX10 PEX12 PEX2 PHF7 PJA1 PJA2 PML PPIL2 PRKN PRPF19 RAB40A RAB40B RAB40C RABGEF1 RAD18 RAG1 RAPSN RBBP6 RBCK1 RBX1 RC3H1 RC3H2 RCBTB1 RCBTB2 RCHY1 RFFL RFPL1 RFPL3 RFPL4A RFPL4B RFWD3 RHOBTB1 RHOBTB2 RHOBTB3 RING1 RLIM RNF10 RNF103 RNF11 RNF111 RNF112 RNF113A RNF113B RNF114 RNF115 RNF121 RNF122 RNF123 RNF125 RNF126 RNF128 RNF13 RNF130 RNF133 RNF135 RNF138 RNF139 RNF14 RNF141 RNF144A RNF144B RNF145 RNF146 RNF148 RNF149 RNF150 RNF151 RNF152 RNF157 RNF166 RNF167 RNF168 RNF169 RNF17 RNF170 RNF175 RNF180 RNF181 RNF182 RNF183 RNF185 RNF186 RNF187 RNF19A RNF19B RNF2 RNF20 RNF207 RNF208 RNF212 RNF213 RNF214 RNF215 RNF216 RNF217 RNF220 RNF24 RNF25 RNF26 RNF31 RNF32 RNF34 RNF38 RNF39 RNF4 RNF40 RNF41 RNF43 RNF44 RNF5 RNF6 RNF7 RNF8 RSPRY1 SF3B3 SH3RF1 SH3RF2 SHKBP1 SHPRH SIAH1 SIAH2 SKP2 SLX4 SMURF1 SMURF2 SOCS1 SOCS2 SOCS3 SOCS4 SOCS5 SOCS6 SOCS7 SPOP SPSB1 SPSB2 SPSB3 SPSB4 STUB1 SYVN1 TNFAIP1 TNFAIP3 TOPORS TRAF2 TRAF3 TRAF4 TRAF5 TRAF6 TRAF7 TRAIP TRIM10 TRIM11 TRIM13 TRIM15 TRIM17 TRIM2 TRIM21 TRIM22 TRIM23 TRIM24 TRIM25 TRIM26 TRIM27 TRIM28 TRIM3 TRIM31 TRIM32 TRIM33 TRIM34 TRIM35 TRIM36 TRIM37 TRIM38 TRIM39 TRIM4 TRIM40 TRIM41 TRIM42 TRIM43 TRIM45 TRIM46 TRIM47 TRIM48 TRIM49 TRIM5 TRIM50 TRIM51 TRIM52 TRIM54 TRIM55 TRIM56 TRIM58 TRIM59 TRIM6 TRIM60 TRIM61 TRIM62 TRIM63 TRIM64 TRIM65 TRIM67 TRIM68 TRIM69 TRIM7 TRIM72 TRIM73 TRIM74 TRIM75 TRIM8 TRIM9 TRIML1 TRIP12 TTC3 TULP4 UBE3A UBE3B UBE3C UBE4A UBE4B UBOX5 UBR1 UBR2 UBR3 UBR4 UBR5 UHRF1 UHRF2 UNK UNKL VHL VPS11 VPS18 VPS41 VPS8 WDSUB1 WSB1 WSB2 WWP1 WWP2 XIAP ZBTB1 ZBTB10 ZBTB11 ZBTB12 ZBTB14 ZBTB16 ZBTB17 ZBTB18 ZBTB2 ZBTB20 ZBTB21 ZBTB22 ZBTB24 ZBTB25 ZBTB26 ZBTB3 ZBTB32 ZBTB33 ZBTB35 ZBTB37 ZBTB38 ZBTB39 ZBTB4 ZBTB40 ZBTB41 ZBTB43 ZBTB44 ZBTB45 ZBTB46 ZBTB48 ZBTB49 ZBTB5 ZBTB6 ZBTB7A ZBTB7B ZBTB7C ZBTB8A ZBTB9 ZFAND3 ZFAND4 ZFAND5 ZFAND6 ZFPL1 ZNF598 ZNRF1 ZNRF2 ZNRF3 ZNRF4 ZSWIM2

Column: ADVS-12-2413120-s003.xlsx-VENN1-Unnamed_2
Genes (124): ATXN3 ATXN3L BAP1 BRCC3 COPS5 COPS6 CYLD EIF3F EIF3H JOSD1 JOSD2 MINDY1 MINDY2 MINDY3 MINDY4 MPND MYSM1 OTUB1 OTUB2 OTUD1 OTUD3 OTUD4 OTUD5 OTUD6A OTUD6B OTUD7A OTUD7B PAN2 PARP11 PSMD14 PSMD7 SENP1 SENP2 SENP3 SENP5 SENP6 SENP7 SENP8 STAMBPL1 TAF1D TNFAIP3 TRIM44 UCHL1 UCHL3 UCHL5 UFD1 UFSP1 UFSP2 USP1 USP10 USP11 USP12 USP13 USP14 USP15 USP16 USP17L1 USP17L10 USP17L11 USP17L12 USP17L13 USP17L15 USP17L17 USP17L18 USP17L19 USP17L2 USP17L20 USP17L21 USP17L22 USP17L23 USP17L24 USP17L3 USP17L4 USP17L5 USP17L7 USP17L8 USP18 USP19 USP2 USP20 USP21 USP22 USP24 USP25 USP26 USP27X USP28 USP29 USP3 USP30 USP31 USP32 USP33 USP34 USP35 USP36 USP37 USP38 USP39 USP4 USP40 USP42 USP43 USP44 USP45 USP46 USP47 USP48 USP49 USP5 USP50 USP51 USP53 USP54 USP6 USP7 USP8 USP9X USP9Y USPL1 VCPIP1 YOD1 ZC3H12A ZRANB1

Column: ADVS-12-2413120-s003.xlsx-VENN1-Unnamed_6; ADVS-12-2413120-s003.xlsx-VENN2-Table_S6_related_to_Figure_S6D_List_of_overlapping_DEGs_screened_in_VENN1_with_E3s_interacting_with_EZH2_or_MYC_from_the_UbiBrowser_v2_database
Genes (176): ABTB2 AMFR ANAPC11 ANKFY1 ARMC5 ASB13 ASB16 BACH1 BIRC2 BRCA1 BTBD6 BTBD9 BTRC CBLB CCNB1IP1 DCST1 DPF1 DTX2 DTX3 DTX3L DTX4 DZIP3 ENC1 FANCL FBXL12 FBXL14 FBXL15 FBXL18 FBXL20 FBXL5 FBXL8 FBXO25 FBXO27 FBXO34 FBXO38 FBXO41 FBXO44 FBXO5 FBXO7 FBXO8 FBXO9 FBXW5 FBXW7 FBXW8 HECTD3 HERC1 HERC2 HERC3 HIC1 HLTF IVNS1ABP KBTBD4 KBTBD7 KCNA7 KCTD1 KCTD2 KCTD20 KCTD21 KCTD5 KCTD7 KLHL13 KLHL15 KLHL18 KLHL22 KLHL24 KLHL26 KLHL27 KLHL28 KLHL9 LONRF1 MAP3K1 MARCHF1 MARCHF3 MARCHF5 MARCHF7 MARCHF8 MDM4 MID2 MKRN1 MYCBP2 MYNN NEDD4L NFX1 NHLRC1 PATZ1 PCGF1 PCGF2 PCGF5 PJA2 PML RAB40B RABGEF1 RAG1 RBCK1 RBX1 RFFL RFPL4A RFWD3 RHOBTB1 RHOBTB2 RING1 RNF10 RNF11 RNF121 RNF122 RNF125 RNF126 RNF14 RNF157 RNF166 RNF167 RNF168 RNF169 RNF170 RNF181 RNF187 RNF207 RNF213 RNF215 RNF24 RNF26 RNF32 RNF40 RNF7 SF3B3 SH3RF1 SHPRH SIAH1 SIAH2 SKP2 SOCS1 SOCS2 SOCS7 SPSB1 TNFAIP3 TOPORS TRAF2 TRAF4 TRAF5 TRAF6 TRIM17 TRIM2 TRIM21 TRIM25 TRIM26 TRIM27 TRIM3 TRIM32 TRIM46 TRIM47 TRIM56 TRIM62 TRIM8 UBE3B UBE3C UBR5 UHRF1 UHRF2 VPS18 VPS41 WSB1 WSB2 ZBTB10 ZBTB12 ZBTB17 ZBTB24 ZBTB25 ZBTB39 ZBTB4 ZBTB43 ZBTB45 ZFAND3 ZFAND5 ZFAND6 ZFPL1 ZNRF1

Column: ADVS-12-2413120-s003.xlsx-VENN1-Unnamed_8; ADVS-12-2413120-s003.xlsx-VENN3-Table_S6_related_to_Figure_S6D_List_of_overlapping_DEGs_screened_in_VENN1_with_DUBs_interacting_with_EZH2_or_MYC_from_the_UbiBrowser_v2_database
Genes (37): BRCC3 CYLD EIF3F EIF3H JOSD2 MINDY1 OTUB1 OTUB2 OTUD3 OTUD6B PAN2 PSMD14 SENP7 SENP8 TAF1D TRIM44 UCHL3 UFSP1 USP12 USP15 USP16 USP22 USP25 USP27X USP28 USP3 USP31 USP32 USP33 USP34 USP36 USP37 USP42 USP45 USP8 USPL1 YOD1

Column: ADVS-12-2413120-s003.xlsx-VENN2-Unnamed_2
Genes (120): APAF1 ARIH1 AURKB BFAR BIRC3 BMI1 BRAP BRWD1 BTRC CBL CBX8 CDC20 CHFR CIAO1 DCAF7 DDB2 DTL EIF3I ERCC8 FANCA FBH1 FBXL12 FBXL14 FBXL15 FBXL17 FBXL2 FBXL20 FBXL22 FBXL3 FBXL5 FBXL6 FBXL7 FBXL8 FBXO10 FBXO11 FBXO15 FBXO16 FBXO17 FBXO3 FBXO31 FBXO32 FBXO33 FBXO39 FBXO44 FBXO45 FBXO48 FBXO6 FBXO7 FBXO8 FBXO9 FBXW11 FBXW2 FBXW4 FBXW5 FBXW7 FBXW8 FZR1 GNB2 GNB3 HECTD1 HECW1 HECW2 HERC1 HERC5 HSPA8 HUWE1 ITCH KATNB1 LITAF MDM2 MID2 NEDD4 NEDD4L NLE1 PAFAH1B1 PHC1 PJA1 PLAA PML RACK1 RAE1 RAPSN RBBP6 RBBP7 RING1 SALL1 SEC13 SKIC8 SKP2 SMURF1 SMURF2 STUB1 SYVN1 TBL1X TBL1XR1 TEP1 TLE2 TRAF3IP2 TRAF7 TRIM27 TRIM32 TRIM37 TRIM39 TRPC4AP UBE3A UBE4A UBE4B UBOX5 UBR5 WDR12 WDR47 WDR5 WDSUB1 WDTC1 WWP1 WWP2 XIAP ZEB2 ZMIZ1 ZMYND8

Column: ADVS-12-2413120-s003.xlsx-VENN2-Unnamed_4
Genes (23): BTRC FBXL12 FBXL14 FBXL15 FBXL20 FBXL5 FBXL8 FBXO44 FBXO7 FBXO8 FBXO9 FBXW5 FBXW7 FBXW8 HERC1 MID2 NEDD4L PML RING1 SKP2 TRIM27 TRIM32 UBR5

Column: ADVS-12-2413120-s003.xlsx-VENN3-Unnamed_2
Genes (52): CYLD USP1 USP10 USP11 USP12 USP13 USP14 USP16 USP17L30 USP18 USP19 USP2 USP20 USP21 USP22 USP24 USP25 USP26 USP27X USP28 USP29 USP3 USP30 USP31 USP32 USP33 USP34 USP35 USP36 USP37 USP38 USP39 USP4 USP40 USP42 USP43 USP44 USP45 USP46 USP47 USP48 USP49 USP5 USP50 USP51 USP54 USP6 USP7 USP8 USP9X USP9Y ZRANB1

Column: ADVS-12-2413120-s003.xlsx-VENN3-Unnamed_4
Genes (17): CYLD USP12 USP16 USP22 USP25 USP27X USP28 USP3 USP31 USP32 USP33 USP34 USP36 USP37 USP42 USP45 USP8

Column: ADVS-12-2413120-s004.xlsx-Heatmap-Table_S7_related_to_Figure_S6E_List_of_23_E3_and_17_DUB_genes_interacting_with_EZH2_or_MYC
Genes (40): BTRC CYLD FBXL12 FBXL14 FBXL15 FBXL20 FBXL5 FBXL8 FBXO44 FBXO7 FBXO8 FBXO9 FBXW5 FBXW7 FBXW8 HERC1 MID2 NEDD4L PML RING1 SKP2 TRIM27 TRIM32 UBR5 USP12 USP16 USP22 USP25 USP27X USP28 USP3 USP31 USP32 USP33 USP34 USP36 USP37 USP42 USP45 USP8
